Gene lists read by software from the paper's tables and supplementary files (Rummagene). Names were converted to human gene symbols, whatever the organism studied; row order is not kept.

Genes (13): ALCAM CD163 CRP CSTB EPHB4 GRN HSPG2 ITGB2 LTBR SELP TFF3 TNFRSF11B TNFRSF14
Column: awae357_supplementary_data.pdf-0-Blood_biomarker

Genes (16): AZU1 CCL24 CDH5 CHIT1 CNTN1 CXCL16 FABP4 GP6 MPO PI3 RETN SELE SPON1 TFPI TIMP4 TNFRSF10C
Column: awae357_supplementary_data.pdf-1-Notch_3

Genes (13): AXL CCL15 CHI3L1 CPA1 CPB1 CTSD FAS MB PCSK9 PGLYRP1 PRTN3 SPP1 TNFSF13B
Column: awae357_supplementary_data.pdf-2-Ep_CAM

Genes (23): ALCAM AZU1 CCL24 CD163 CDH5 CNTN1 CRP CSTB EPHB4 FABP4 GRN HSPG2 ITGB2 LTBR SELE SELP SPON1 TFF3 TFPI TIMP4 TNFRSF10C TNFRSF11B TNFRSF14
Column: awae357_supplementary_data.pdf-4-Blood_biomarker

Genes (24): AXL CCL15 CD93 CHI3L1 CHIT1 COL1A1 CPA1 CPB1 CTSD CTSZ CXCL16 EGFR FAS GP6 MB PCSK9 PGLYRP1 PI3 PON3 PRTN3 RETN SCGB3A2 SPP1 TNFSF13B
Column: awae357_supplementary_data.pdf-5-MPO

Paper: PMC12073995
